Paper: PMC10698514
Source: Rummagene, which extracts columns of genes from supplementary tables. Genes are given as human symbols even where the study used another organism, and not in the table's order.

Column: v1.xml-Table_2-Abbreviation
Genes (21): CCL18, CCL2, CCN2, CHI3L1, CX3CL1, CXCL10, CXCL16, CXCL9, GDF15, ICAM1, IL22, IL4, IL6, MMP12, MMP7, MUC1, PF4, SCGB1A1, SFTPD, TIMP1, VEGFA
